Paper: PMC11271515
Source: Rummagene, which extracts columns of genes from supplementary tables. Genes are given as human symbols even where the study used another organism, and not in the table's order.

Column: 41408_2024_1096_MOESM3_ESM.xlsx-Sup_Table_4-Supplementa_Table_4_The_genomic_feature_list_tested_in_our_driver_analysis_64_GISTIC_aneuploidies_and_90_mutated_genes
Genes (89): XBP1 ZFP36L1 MAX CCND1 ATM MAN2C1 KDM6A USP7 TNFRSF11B KMT2B LCE1D TGDS RPL10 PABPC1 IDH2 PIM1 NRAS PTPN11 H1-5 RASA2 UBR5 RB1 ATRX PRKD2 LTB FUBP1 IDH1 RPL5 CYLD SETD2 BHLHE41 MAF EP300 RFTN1 KDM5C CDKN2C SYT17 MRGPRX4 BCL7A SLC35G5 DIS3 ACTG1 TENT5C EGR1 H2BC12 ZNF292 CDKN1B DNMT3A MAFB SAMHD1 NCOR1 ARID1A INO80E DUSP2 IRF4 NF1 ARID2 H1-2 BRAF IRF1 TET2 KRAS H1-4 KMT2C FGFR3 DDX3X TRAF2 TP53 H1-3 HUWE1 PRDM1 TRAF3 NDUFC2 CREBBP SF3B1 TCL1A RPS3A POT1 HLA-C SP140 KLHL6 NFKBIA PANK3 RPRD1B MAML2 BTG1 DTX1 PIK3CA NFKB2
